Paper: PMC9297641 (part 49 of 92)
Source: Rummagene, which extracts columns of genes from supplementary tables. Genes are given as human symbols even where the study used another organism, and not in the table's order.

Column: 12920_2022_1306_MOESM3_ESM.xlsx-GO_gene_sets_used_in_the_GSEA-Unnamed_118
Caption: Additional file 3. GO and KEGG gene sets used in the GSEA
Genes (1129): POLR3K, SEMA3E, TARBP2, TMEM126B, C17orf75, SH3BP1, ATAD1, TFRC, SAMD9L, MUS81, CCL21, LEP, NDST4, CTDSPL2, TFAM, SNX5, NDUFA12, CHCHD2, RPL18, PHB1, RAB11B, TNF, BNIP3, NCAM1, WDR81, TFAP4, ETNK1, CD38, WWOX, LBP, PDE4B, RHOG, RPL39, GADD45B, SSTR2, DHX38, IL16, PHIP, FAH, CLDN1, PSMB10, UTRN, CCM2, LAT, SOSTDC1, NCALD, TJP2, SLC35B2, RSPO3, UCP2, ELOVL6, NDUFS4, FANCF, WNT3, ARF1, GP5, PSMC3IP, ACTL6B, ANTXR1, JUND, COL7A1, TFIP11, RPS15A, TTC19, SMC3, NKX2-8, GALT, COQ5, BIRC2, THRA, STAG1, MTMR6, PRTN3, GPR35, TBX15, WDR73, APOL1, HDAC6, DPM2, UNC13D, BLOC1S3, PPP2R2A, TRIB3, MYD88, GALK2, EIF2S3, SEC14L1, RPL6, ZFP36L1, SLC25A45, KLHL18, MKKS, BIN1, LIMS1, BCL6, CRTAP, RXRG, ZC3H14, TFDP2, FADD, C4A, THAP1, FOXC1, PA2G4, ATP6V1A, ERCC4, PRDM5, NANOS3, PTPRA, RPS16, NUP62, NDUFV2, HOXA2, NEFL, OR5B2, WNT10A, CHD7, TPM1, ACADM, TRIM24, RAB1A, SRR, COG5, KIT, FCRL2, CHN1, MAP4K2, ALPL, LMAN2L, SPIB, LTC4S, RELN, SOCS3, B2M, CSTA, TRIP11, ALX3, GRB10, HSPA1B, CDK10, F2RL3, VPS53, TNFRSF13B, PYCR1, VAV1, NUS1, TEKT2, UBE2T, MAPK1, DACT1, CACNA2D4, CCDC28B, GHSR, NPC1, GPC4, MTIF2, C9orf72, IRS2, LRFN4, PIM1, FGF20, EXOSC9, HNF4A, SLC5A6, GDF5, IL6, DNAJC3, RAB23, BCORL1, SH3PXD2B, SLC22A4, CLIC4, PPIA, KIF13B, TMSB4X, COQ3, DYNC1LI1, CARD11, OR1L4, PLOD1, SLC29A3, PDLIM1, TMOD1, GNAL, TESC, POFUT1, FURIN, PPP3CB, SEMA5A, GATA4, ID2, CIC, PPP2R5B, DPH1, MVK, EXOC7, CCL3, LMNA, SMPD1, DAG1, ALS2, LDLRAP1, TNFRSF8, KLHL21, PLCL2, IGF1R, HCFC1, SHROOM4, SKI, TOP3A, UHRF1, ARFGAP3, FANCG, MRPL51, TXNRD2, ITPKA, TRH, LZTS2, IL5, UBB, MINK1, LDLR, PIGQ, LSM14A, ARRB2, RBX1, ARID1A, F5, TNNT3, CADPS, CPNE5, ATP1B1, UBE2Z, RGS1, DUOX1, HTR1A, SIN3A, VPS11, APCS, IMPA2, CCL19, FOXK1, KCND3, PDE4A, ATP11C, CLCN7, ARHGAP1, CEACAM1, RPS6KA1, MMP8, PSMD13, CD74, MTCP1, PRPF38A, SMCHD1, NR1D1, SLC12A6, TUBB8, PTPRC, AZIN1, GPR174, RPL5, POF1B, SLAMF1, RNASE6, MAPK7, ERCC2, RPL36, EXOSC8, AHSG, SH3TC2, WNT1, PPARA, GLI1, LGALS1, KRT33A, MPV17, TUBGCP6, ABHD13, KCNAB1, TRAF7, MEF2C, UXT, CTSC, TSEN34, MAP2K1, IREB2, TSC2, LBR, CUL4A, PDGFB, PLN, TNFSF4, B3GALT6, RIPK4, FANCC, HIP1, TPP1, DYNC2LI1, CIDEC, IFT54, GRAMD1A, ATP6V0C, KCNN3, UBTF, MAN2B1, TAB3, PTGS2, DCLRE1C, PAX2, SLC13A5, IL2RA, SLC6A15, HSPG2, NCAPG2, NUP98, PSMC5, MKLN1, CDT1, ATP6V1D, PPP1R14B, OSGEP, SQSTM1, IL18R1, SERPINB6, HLA-DRB5, CDK5RAP3, NDE1, ABCC1, ROCK2, TLR4, LEMD3, PDPR, GPSM3, BBS9, FBXO7, PARG, OTUD6B, CAPN1, NSDHL, ATP8B1, RPL38, SRC, SMAD7, AP3D1, DNAI1, WRNIP1, CCR1, TP53INP1, RAB33B, HIPK2, CD244, MECP2, DGAT1, SLC38A1, ISL1, FGFR3, PRF1, PFKM, CDC42EP4, CFLAR, NCK2, AIP, PANK2, TRIM68, BTBD3, PSMC4, PIK3C2A, AURKAIP1, TLX2, RPS12, EHMT1, BAP1, ZW10, RAB8A, GP9, DDX41, MBD1, HSPD1, DOCK2, PEX10, SLC39A13, CCL25, KIF22, INSM1, GABPA, G6PD, RPS24, C1QBP, YWHAG, MAGEL2, CNTNAP1, TLR9, PAFAH1B1, PRPS1, RAD51, DNAJC15, ANG, PLOD3, CHPT1, GFPT1, CUL4B, MMP1, GPD2, BBS4, PSMD12, SPP1, NDUFA9, SLC8A2, BLK, SOX10, ATP2B4, OGG1, OR52N2, SETDB1, GNPTAB, SPTBN4, SPOP, KDELR2, DISC1, PTPN11, ALPK1, SAMD9, NGFR, KIDINS220, COX10, PGAM1, HLA-G, HTR2C, CDA, GNAO1, ZMYND15, POLR3A, DDX23, EIF2AK2, DDX3X, PPARG, USP2, PORCN, NDEL1, NMD3, RPS10, UFM1, APLN, CCL4, SMAD5, NEFH, PDPK1, DIP2A, DVL1, PPP2CA, GDF9, B4GALT1, SAMHD1, SIDT2, SLC12A2, PENK, PPP1CB, TAL1, KCNB1, CAV3, DNMT3A, L2HGDH, HSPA1A, ZMYND10, CPAP, NDUFB8, ZYG11B, TNFRSF4, TSPAN7, COMT, TPM3, BFSP2, BPI, OR11G2, DHDDS, ALOX15, FFAR3, FZD7, RGS4, SETMAR, PDGFRA, ENPP1, LYN, PPARD, TM2D3, DOCK8, MTMR3, PDXP, HIF1A, PSMA3, IFNG, RPUSD3, HK2, B4GALT7, TTN, N4BP1, DICER1, MST1, STK39, HLA-DPA1, SLC10A7, USP22, KLHL24, PALM, COX8A, MAP4, TOMM22, HACE1, IDI1, PRKAG1, PSMD11, SFRP1, UBA52, MAPT, NCOA1, JAK2, ETFB, IL1RAP, RB1, UPP1, SAR1B, CHMP4C, SESTD1, ATP6V1E1, NAP1L1, TCHP, IRF4, EBP, HSPA2, TRIM32, DLX4, THBS1, PSPH, ASAH1, RYR2, LAMA2, TBC1D4, BAK1, PPT1, SP100, DMPK, PSAP, COXFA4L3, IFNA8, GGH, NXN, PEX16, MDM4, IFITM5, WDR45, IL7R, TNFRSF1B, HEY2, BMPR1A, PLEKHO1, NSD1, ATP1A4, MEN1, MRPL17, RAP1A, ALDH18A1, ABCB9, SDHB, ITGB7, STEAP1, TCOF1, TMEM107, TGM1, KRTAP5-7, MARK4, GIT1, SERINC5, AMFR, SYT11, NFIX, GNAS, FOXE1, GSPT2, BAX, PRKDC, CXCL6, SGK3, PIK3R2, FDFT1, CLN3, MTX2, ROCK1, ASB2, ARNT, BRIP1, LAMB2, ST14, PIGG, BMP2, SKAP1, SOX18, NLE1, EIF2AK3, PPP4R1, HLA-B, USP47, BUB1B, ATP1A1, LETM1, NLRP3, TYK2, DUSP11, MCCC1, ZBTB20, GRIN1, METTL5, LFNG, RNF180, TAF13, STX12, HTATSF1, PDCD1, HFE, ADAM10, RPS6, RBM23, RSRC1, TRPV4, KCNK3, CXXC1, SLC35A2, SCARB2, HCCS, SLC23A1, SERPINF1, VAMP8, ZNF304, VDR, PSMD2, SCN9A, NONO, LEPR, ACD, ZDHHC21, DLAT, CCL23, FANCD2, HIVEP2, PER2, BRAF, MATR3, SEH1L, SDHC, COL18A1, FGF9, BSG, OGT, IL4, OGDH, IL26, POLR2J, NPHP1, GPX2, ZNF335, PSMC2, RUNX1, OR52D1, SASH1, POLA1, NUPR1, WNT7B, WIPF1, NDUFS7, AUTS2, SFRP2, COG8, STX8, MCOLN3, FGF21, TGIF1, DISP1, FOXF1, ZDHHC13, MLH3, PALS1, PIK3CA, RDH12, PRKACB, SHOX2, CACNA1A, RNF167, CDK4, POMT2, MYOCD, PCK2, RANGAP1, SMO, GCDH, RPS9, F8A1, PABPN1, HRAS, DAZ2, RAB18, ERCC1, TARDBP, RIPK1, GCH1, VEGFA, AVP, B3GAT3, BMP6, PDIA4, SLC2A1, PDGFRB, APLP2, CCND1, GLS, SPAST, ZFYVE16, GATM, SPAG9, FLNB, SMARCC2, GABRD, BRSK2, PEPD, VPS13A, ATP6V1B2, AGTR2, EP300, IL4R, HOOK2, PLXNA3, RPL11, PSMA2, GDAP1, GPC3, FYN, PHYH, ROBO3, ABL1, ZNF236, CNNM4, PDGFA, TAF1, MCM3AP, CAB39, GCHFR, RPS6KA4, SEC23B, MMP2, CHFR, RAPGEF1, RPS13, UBE2B, FUNDC2, SDC1, TFDP1, RPLP2, GATA2, PIGB, MAPKAPK2, PSMD4, PEX14, HOXB2, ATG9B, APOA1, P2RX4, BNC2, KMO, NOTCH2, MEA1, IFI16, MME, ATP12A, CLDN5, CEP290, LGALS3, TSPO, CALCOCO1, TXN, ARG1, CALR, FANCB, SDC2, RPS29, SNX10, GABRA2, FXYD2, BLM, SLC17A7, PRKCG, PTK2B, APOA2, DET1, NMT1, BCS1L, YWHAZ, ILK, WAC, RPS23, SLC30A10, CASP8AP2, GSTM2, SBF2, TAT, PIK3CG, TRPM4, RAB11A, PKD2, WDFY3, NOS3, RPL10, RAB8B, SLC16A2, CCL8, NOTCH1, SNCA, CDC25B, GAMT, RPN1, CALM1, NADSYN1, PRPF19, MYO7A, CDKN2B, DCHS1, PSEN1, RHOQ, CDC42, SLC25A19, ITGB8, SLC2A4, SULT1E1, PSMA4, EED, PEX12, POLG, RTN4R, LTBP4, HEBP2, IL10, BANF1, MEFV, VIL1, STS, RCC2, SPTBN1, DNMT3L, PTEN, GNL3L, ITGA2, SDC3, BST2, HERPUD2, CAMP, ICAM2, NTRK1, PYCARD, CDC37L1, WNK1, MTHFD1, XPNPEP3, CYP26B1, B3GALT2, ACACB, ERF, SPIRE2, ATF6, INS, KCNN2, BRPF1, DYNC2H1, CDC73, XRCC5, FREM2, CAD, GBA2, WDR18, MARK3, EXOSC3, FBXW11, PSMB5, ITGAE, CD83, CUBN, TTC8, SKIL, ARHGAP4, OR56B1, CD180, UBE2N, PFN3, TINF2, DNAJC10, FEM1C, OFD1, TTC7A, DARS2, SAR1A, SREBF1, CPNE1, RPS3, WNT7A, SEMA3F, HDAC4, CTBP1, PSMD5, INPP4A, PAF1, MAPK3, DSG1, GSK3A, RAB13, RAD21, ATXN10, SIAH2, SLC25A4, RHOC, PGAM2, RGR, TNFRSF13C, BCL2, LYAR, GAK, SUMO1, OSTM1, C5, ADIPOR1, NEDD4, CEP57, ABCA5, HS1BP3, KRAS, RPS6KB1, NUP37, PLCB1, PHLDB2, SDCBP, CD96, TRIM8, AKT1, PML, TM7SF3, GTF2H5, PIGT, NKX3-1, DOCK6, GSK3B, RAN, JUNB, ARSB, NUMA1, PIGL, PDE6B, SWAP70, KLF9, C5AR1, SOD2, DCTN1, SIGLEC5, ASCC1, COL2A1, IL2RG, TMEM50B, CIITA, VAC14, RREB1, PIGS, SURF1, SULT1A1, CREBBP, TRAF6, RARB, SMARCD1, PYGO1, PTTG1, TWIST1, RIT1, MMAA, GOSR1, SF3B1, TP53, STAT5B, DHODH, UBE3A, FOXP3, AXIN2, B3GALNT2, ULBP3, GDNF, MDC1, SLC1A7, RET, MAP3K7, PCBP4, NR3C1, PAK1, STIM1, SCD, SCP2, RAB3GAP1, SOS1, CDKN2A, UBE2J1, SPTB, RTTN, RYR1, SMN1, MYO1C, PAK3, ITPR3, POT1, AHR, FBLN1, TLR8, RBM10, C1RL, IL1B, HLA-DQB2, HES5, RCSD1, HDAC3, ASH2L, NCR3, PPFIA3, BTD, SUCLA2, AP3M1, SORL1, MAN1B1, ATM, FLNA, BRCA2, EVC2, SVIL, NLGN2, MYOD1, CTCF, MAPKBP1, SMURF1, RFXANK, SNAP29, MADD, GALC, ATP7A, TRERF1, AUP1, SLC6A6, HMBS, CCDC40, PPP1R16B, FAM3A, HADHA, PMS1, SELE, TRAPPC2, FXR2, ELN, SLC11A1, VAMP1, CNIH4, GNAI3, PRKAR1A, NTF3, ZC3H8, OR1J2, MED25, SHC2, IER3IP1, BRD9, FOXP1, RBPJ, KCNJ2, PTS, PCDH19, PIK3R1, APP, CASQ1, PDK3, FLI1, MOCS1, NUP155, FKBP10, BACE2, APAF1, SLIT2, CASP8, ARFIP1, DKC1, FOS, ATP6V0A2, NFE2L2, ITGAM, PTCH2, GPS2, ABCG1, RPUSD4, DNAJC19, LACRT, GABRA5, HSP90AA1, MDH2, PIGY, FBXL5, UGCG, MR1, LOXL3, LPGAT1, DNASE1L3, PACS1, B3GNT5, EDEM1, PELO, FXR1, LMAN1, EIF2B5, FZD3, ABCC6, PAX8, GALNT2, SYT7, ARL13A, AQP6, DNAJB13, IDUA, LMOD3, SLC8A1, CERKL, SLC4A1, SLC6A8, NCK1

Column: 12920_2022_1306_MOESM3_ESM.xlsx-GO_gene_sets_used_in_the_GSEA-Unnamed_119
Caption: Additional file 3. GO and KEGG gene sets used in the GSEA
Genes (1127): TSPAN14, AIP, DVL1, NXN, TNFSF4, FAIM, SMARCD1, FBXL12, TBX21, MAFA, COMT, SDHD, NOTCH2, MMP14, RPL41, USP5, SAMM50, PLK1, ATP6V0C, SYCE1, CCBE1, TCF7L2, BCL2, SERPINE1, PSMD3, CACNA1A, SESN2, WNT1, ADNP, TIPARP, TCF15, NDFIP1, COL2A1, GATA4, CD2AP, RPS17, ZRANB1, BMP5, EXOSC1, PPP2R5C, AMPH, CANT1, UBE3A, ALMS1, CD74, ENG, VAV2, HAVCR2, BTAF1, PAK3, APOA1, SCP2, MYCBP2, ELN, FANCG, ZNF365, COQ10B, DLST, COG8, SLC8A1, ERBB2, SOD1, NAGLU, TYRO3, IFT20, SUZ12, BCAN, IL1RAPL1, DCLRE1C, SLC24A1, INPP5A, PTPN22, PCDH12, USP49, PATZ1, NTRK1, TUBB2B, GATAD2A, SLC18A1, JAK2, CCL13, JAG2, IL6, PRNP, INPP4B, TLR4, SCARB1, IGLL1, TCF12, TLR9, GATA2, INPP1, POMGNT1, WIPF1, GCG, RPL35A, RPA1, TAOK2, FOXC2, UBE2T, RPS10, TNNI3, NEDD4, SRI, IFT52, MAPK1, PSMA4, BIN1, GPR35, STK3, SPAST, CTNNB1, ETFDH, PARN, PTPRQ, AAAS, EGLN1, EP300, DIXDC1, FANCA, TREM2, USP8, LBR, TIFAB, GFM1, OR52K1, TFB2M, USP21, HCK, SPG21, SPPL2A, CCL25, GEMIN4, TTK, TNNI3K, NMT1, EFEMP2, INSIG1, NUPR1, UBE3B, VDR, LGALS9, TNF, SYVN1, IL2RA, LOXL3, AGTR2, BCL10, MVK, TBC1D7, POU4F1, MED25, OR52H1, GAL, LATS2, ITGA6, HIVEP2, ASNS, IRF8, TOX, BAK1, TPM2, GRIPAP1, FNDC4, GLI1, AQP7, IL1B, GRB14, RPS13, CRX, NAP1L2, ITSN2, FZD7, HSD17B3, CALM1, ANKRD13C, CDK8, NKX3-1, CNOT6, GPX3, DKC1, SNAP23, ENPP7, SERGEF, JUP, HCRT, PCBP4, HOXB3, LFNG, SMAD6, SIX3, DUSP6, CCNB1, TNFSF18, ATP6V0D1, CA4, SRD5A1, ERCC8, DLGAP2, FBXW7, SDHB, CCL5, GALNT3, NTF3, KCNJ2, POLR3A, SIX4, GATA3, GRIN1, MYL2, ATRX, RAD50, GGT1, DDX27, ODAD4, PON2, VIL1, BMP2, ACVR1, PTMS, PTPRE, SRC, CLDN1, EVL, TP53, AKT1, MCL1, SPTA1, HSPA8, RBM17, OR11H4, NR2C1, NEXN, SERBP1, HFE, GCH1, HEY1, PIK3C2A, NHERF1, VPS26A, SDHA, GAS6, RPL11, HYAL2, PEX26, KIF5A, TXNRD2, PIN1, HMGB1, TNR, ABCB11, HLCS, LTBP4, ULBP1, AP1B1, SLC29A3, IL4, FGF17, PLSCR1, RRAGC, HSPA1B, EXOC8, RTTN, SLC9A1, SRY, SCARF1, LIMS1, LLGL2, GABRD, MAP3K7, GABRB3, SAMHD1, FKBP14, TM7SF2, DYRK3, REST, RFWD3, ATAD3B, IFIH1, CTCF, PRKCD, TGFB1, LEP, PFN4, PIGY, SERPING1, CBX5, ATP6V0B, BCOR, PDGFRB, RAD51, SLC41A1, ERAL1, NADSYN1, VANGL2, NUBPL, PIGL, MTRR, ZNF318, CCR2, DDIT4, SLC1A5, GNAQ, KRAS, SPOCK2, FLT4, USP53, TDRD1, IARS2, OSGEP, PSEN1, NUP93, MAPT, RPS26, DYNLRB2, CD274, ACTL6B, RASGRP3, PERP, FIGNL1, PTPRN, VEGFB, GPC4, MACF1, NPM1, GLMN, IL15, NTN1, LACRT, RAB23, MTMR8, CNOT10, GRINA, ATP11C, PPP1R15A, FOXK2, DENND1A, MBTPS2, DBF4B, FBLN2, FANCD2, WDFY3, SLC45A4, MMP1, ALKBH8, NF2, HAT1, CRLF1, PDGFRA, ALDH7A1, PSMC3, COL4A1, CCT6A, MPL, RORA, GMPPB, UFC1, SEC61A1, CCDC28B, BMAL1, ZNF41, IDUA, SHOC2, ATP6V1E2, FLNB, BUB1B, SNCA, POM121, BARD1, CD1A, PPP1CC, DOK4, SLC35A2, G6PD, CLCN4, UBL5, RPS6KA4, RPS14, NSD1, BIRC3, TAF5, CIB2, MAP2K4, NRP1, CROT, PIGN, KRT1, TXK, COX15, PLCB1, ASTL, RNF168, NDST1, RPN1, KIF15, KIAA0319, CHST11, KIF4A, HOXA5, MAPK8, STAR, ITGB2, AGRN, PSMA5, RPS24, RPS6KA3, RPS7, ALG12, RAB21, IL5, SMARCC1, ADAMTSL2, TMSB4X, PCBP2, SLC25A4, GNAL, F9, C1QBP, GNAT1, PGD, POLB, MIF, PGK1, RASGRP1, ZNF81, TBK1, WT1, RIT1, GOPC, APP, WDR26, PSMD12, CNKSR2, MFN2, CCL23, LPL, NSUN2, TRIM62, SMOC1, PSME1, AP4S1, PEPD, MYO1E, KLF13, ACTA2, LDLR, ITSN1, OR5AN1, NUP62, SMARCC2, MNDA, FGF18, INTS1, CXCL10, ATG5, PDE3B, FAS, MAGEE1, SIRT1, PSMC6, CNNM4, EEF1A2, TRADD, PPARG, RGS2, NUCKS1, BUB3, SLIT2, NUP85, PINX1, IFNG, SYNJ1, RAC2, PSMC5, CDKN2B, TK1, PLSCR3, MECP2, CHN1, RAI1, MDM2, LARP7, FBXW11, PBX1, APC, SPOP, UCP2, GRIN2A, MN1, PTK2, GNPTAB, KLHL17, ACTG1, MAPK3, RAD1, TRIM44, MAP2K1, SAMD9, PIK3R1, COQ2, MYSM1, PSMD7, CRB2, GPX1, MGP, PIGK, PEX7, MFNG, DNAJC5, DNMT3B, SOCS2, CCL2, NFASC, UNG, DYNLT1, NAPB, PSMA3, GBA1, UBE2A, CLN5, NPHP3, FOXE1, APOC2, HCFC1, ALPL, UBE2G2, PPP1R9B, PPP1R3A, DNAAF11, COBL, CRTAM, ITGA2, CD46, PEX16, FOS, TMEM119, SLC27A6, CCDC51, GNA11, MAP4K2, TRIM39, KCNMA1, PPP2R3B, FZD6, FANCC, TRIP13, LNPEP, AASS, COG5, TAL1, NGLY1, SNRPB, MGST2, BLK, ATP2C1, CCR1, GSK3B, RSU1, CORO1C, ACADM, HERC1, STS, MYO1A, OPRL1, NHS, BDNF, VCP, ALDH5A1, PSMD6, YTHDF2, AOC3, SELL, TFPI, TRIP11, SH3BP2, RPL18, ECE1, PPP3CA, PCYT1A, MRPL30, ATP6V1E1, VPS28, DHX37, GPRASP2, OGT, GM2A, PKD1, UBQLN1, RGPD2, MESP2, DET1, SELE, TBXA2R, P2RX2, SIRT3, RPS11, TNFRSF1A, USP10, SUV39H1, ZGPAT, TCN2, CXCL16, USP7, VPS13D, GBP1, GDF3, CBFA2T3, NUP133, RPL28, TXN, XYLT1, FUT8, MAT2A, SIN3A, WNK3, FASTKD2, STMN1, PSMF1, KCND1, CBX8, SLC40A1, BDKRB2, EVI5, SEC23B, ORMDL3, MXI1, SENP2, IL10RB, ADA, CUL1, PITX1, IFT172, CUL3, RHOBTB2, SGCB, TIMM8A, CHD7, MMAA, PEX10, JUND, SEMA3G, ARRB2, GRIK2, NFKB2, CACYBP, HSD11B2, ANXA8, HES3, CBFB, EHMT1, TGM2, ITGAM, ERCC2, FIP1L1, TUBG1, AK2, SIGLEC10, APOC1, ARL2, CP, ZBTB20, CDC42, SDHC, KRTAP5-11, KIF1C, CHAC1, STEAP1, ARG2, SLC2A8, HCCS, BBS9, TRIP4, ATP2B4, PPP1R3B, COLQ, SSH1, CNOT6L, IPO11, VHL, UCN, HSPA5, NPPA, FANCL, NDUFAF1, LRRC8D, POMT2, PFKFB2, MEN1, RPN2, PPP1R12A, IRAK1, IFI16, TRMT5, SLC30A10, SCN5A, BCAS3, DDHD2, PAN3, SLC12A2, SFTPB, FANCB, CDT1, ASPH, LCP1, CHMP2A, PPP1R10, SMARCAD1, FTSJ1, ZP3, SLC2A3, ITGA2B, IRF7, SLA, TRIT1, GJA10, TSC2, PRELID1, CHD1L, ENPP2, AHI1, MARS2, MKS1, MTX2, EED, DLX4, IDH2, ADIPOQ, ZC3H12A, TERT, B3GAT3, BRCA2, POLR3B, TAF7, NOTCH1, IL17RD, PCSK9, NEB, ANTXR1, RAD51C, SERPINE2, JMJD1C, NEDD4L, STAG1, NEUROG1, CDC20, DAPK2, MRPS16, PICALM, C12orf43, HNMT, PYCR1, FAM111B, TRAM2, YWHAB, KLHL7, HS6ST1, LRRK1, BMPR2, FUCA2, OVOL2, USP25, IL3RA, RACGAP1, FXN, CACNG4, GCSH, PTPRC, KPNB1, HADHB, PGAP1, TXN2, CDC25A, GABRA4, ITPKB, ZFP36L1, GTF2H5, PHOX2B, CCL7, AP3B1, ANAPC4, PHIP, TJP3, PSMD5, GLUL, WDR19, SLC6A18, NLRP3, NBN, LMNA, ADAMTS10, KCNN3, ATP1B1, TRIB2, USP9X, ECEL1, STXBP1, NONO, MOV10, L1CAM, BID, VPS41, IFT80, GSPT2, SLC25A24, SUPT6H, LETM1, TK2, JAK3, POLE, CLASP1, KCNK15, LRP5, IDH1, KCNQ1, BTK, ERCC4, GSTO1, RPS4Y2, RUNX3, GLI3, EXOSC10, ST3GAL2, HTR2A, SERPINA7, NLRP1, ATP6V1D, CC2D1A, IL7R, ACOX2, FSCN1, ZNF541, KLF10, HSPB1, RAB11A, FOXF1, HSD17B4, PDCD4, ULK1, OR52E6, SEMA3C, GNAS, DNM1L, PHB1, CCL19, MDK, HUWE1, PKD2L2, TRAPPC2, GLRA1, RHOT2, TRAF6, POU2AF1, ALDH3A2, IL18RAP, CDKN2A, SEMA3B, KIF3B, MGST1, NEFL, AEBP1, USP27X, ALDH18A1, LYN, P2RY6, TAF13, FGF23, POLR2K, GORASP1, HPX, ADIPOR2, SLC35D1, SORL1, STK11, LSM10, XRCC5, ABCB4, INPPL1, SPTLC1, CEP63, CEACAM1, ACTG2, PRKCI, EXOSC8, GP9, IFT88, SLC9A7, MEF2C, TLE1, SREBF2, HMX2, KCNE1, CD28, DGUOK, COQ5, SH3GL2, PLCG2, CTDP1, SNX5, ICAM3, NMI, HLA-DRA, ARHGEF2, ALOXE3, OR2C1, SNX14, RAB9B, SLC39A12, CDK5RAP2, SLC3A1, SDCCAG8, TG, CD33, CLIC2, ARF1, CHRNE, IL10, WNT2, TMCO1, LIPT1, CENPF, GABBR1, LAMA5, ACADS, HES5, RARG, SCARB2, RHOF, P2RX4, KLF15, PUM1, COL6A2, NUMB, EFNB1, PPP2CA, NR0B1, BICD2, ELOVL6, GCM1, PROK2, PEX12, PRPS1, G6PC2, HOXD13, MRPS14, RNF113A, RPS3, CHRM3, SOX4, RAC1, TRAIP, BMP7, WAS, GLA, SHMT1, GBX2, SLC2A1, TMEM98, VNN1, TLN2, GABRA5, NR1H4, HPRT1, RASA1, ELMO2, PPBP, ILDR1, TYROBP, CA1, NODAL, NTNG2, COX4I2, P2RX1, PDGFB, RPL5, CFHR1, UBE2V1, PKN1, PANK2, NDUFS5, CYBB, DOCK8, NPHP4, RPP21, TBC1D20, HAP1, ATP6AP1, HES6, ACD, ABCD1, ATP1A4, CHCHD2, CD14, GNB3, DACT1, ST3GAL3, CHRNA7, XPR1, PTPN5, TAF1, SMYD3, SLC13A5, MAPK8IP1, ARL3, MEFV, TTN, SEMA4A, PRDX1, HERC2, GTSE1, HSPG2, TIMP1, MPPE1, KNTC1, CYP17A1, SET, CYFIP1, GYPC, FLNA, FRMPD4, SFRP2, GHRL, TEK, HDAC4, MKRN3, ZDHHC21, LRFN3, FOXRED1, ATP6V1A, TCIRG1, DYRK1B, CREBBP, TRPM7, DHX16, DNAJA3, TIPRL, CACNB3, SERPINA1, FBXO7, OFD1, RDH11, UROS, FOXC1, RAP2C, HDAC3, PRPF19, RPS2, C21orf91, PTEN, DMRTA2, HSP90AB1, NSMAF, TBX6, SMU1, TAC3, PEX19, UBB, ACACA, YWHAG, SSH2, EBP, ARF6, DTNBP1, PFN1, BRIP1, RANBP2, IL23A, NF1, CD9, PMVK, HSPD1, TAP1, SHC1, GDPD5, RARRES2, KCNK6, NEDD9, CORO1B, ENPP1, NTRK2, FLCN, GSK3A, TESC, ITPA, PSMB6, CACNA1D, IFNA10, PIK3R2, PROP1, EXOSC2, CCDC91, EDAR, FANCM, TRAPPC4, ZFYVE1, MX1, DPH1, RPL30, ADIPOR1, TIA1, KCNJ1, PTPN11, SLC10A7, NR2F2, B3GALT1, NCK1, ICAM1, GDAP1, ABL1, RAB3D, NOG, SMS, AVPR1A, NOLC1, XK, SFRP1, EXTL3, OBSL1, COL5A1, SPEN, AMBP, HLA-G, ACBD5, PDE4D, GTF2E2, BNIP3, MCCC1, SHH

Column: 12920_2022_1306_MOESM3_ESM.xlsx-GO_gene_sets_used_in_the_GSEA-Unnamed_120
Caption: Additional file 3. GO and KEGG gene sets used in the GSEA
Genes (1127): TRAK1, GABRA5, PRDM9, IFI16, XPNPEP3, SDF2L1, GPX4, DEGS1, GRN, SORBS2, TFPI, PRDM6, NAALADL2, SOD1, NR2C2, WAC, FLNA, NLRP3, ST8SIA6, MVK, SYT15, NPPA, CAD, BPGM, PSMC6, COL24A1, DICER1, BRSK1, SLC20A2, UBE2R2, UCHL1, MESP2, RELN, HOXA2, SFRP1, GRIN2B, CNTN6, SAV1, PFN2, BMP7, PBK, PIGL, SLC24A1, C14orf39, CYP26B1, ALDH3A2, BBS12, GEMIN5, CDK5R1, TEK, EDNRB, CNOT12, THOC2, JUNB, CSTA, RBM20, COX7B, SCYL1, DYNLRB1, GMPPB, ACAD8, MITF, EXT1, SLC39A8, VIP, EPS8L3, GNAT2, EIF2S3, COG1, RTN4RL2, CUL4B, NEK2, COL7A1, POLR2L, SLC16A2, APOA1, ALDOC, CDH20, SNX8, CANT1, SDHD, POMT1, PNPT1, OBSL1, MAPK3, AP4E1, GATA4, PI4K2B, LTA, HMBS, NFASC, FZD5, KRTAP26-1, KCNIP3, RFWD3, RASGRP1, USP37, MAPK9, ITGA6, CDC27, TRIP13, INPPL1, NUP153, PRKAG3, RAD23A, DES, SEMA4C, MED25, PAFAH1B1, RGPD4, PPP2R5D, MPL, VEGFA, TNF, DHX34, RAB26, AIP, ZFP36, PDLIM7, SLC12A6, GNE, PANK4, ERCC8, JAM3, ALOX15B, LHPP, PSEN1, MKKS, ARX, AKT1, ARHGEF2, LDLR, VCL, SEMA6D, PPIA, TFRC, RHBDD2, HAVCR2, NUP155, COL5A1, INS, TMEM126B, PSMD12, SRD5A1, PTGER4, NOTCH1, SLC29A3, PPP3CB, PPARG, GPT2, STRN, COL6A3, GAS1, AXIN1, TMEM108, MTX1, NYX, ANKRD17, AUH, HADHA, POLR1E, TBL1XR1, ARC, KCNMB3, PTS, GNAO1, BOK, LAMP3, RPS28, STXBP2, GALC, VAMP1, PI3, GSTO1, IL1B, CLEC7A, SENP2, SBDS, IRF4, ABL2, RAB8B, FLNB, PKP1, SHMT2, PLD3, MAFB, NGFR, OXTR, MEIS2, NSUN2, TCIRG1, IRAK2, GPRASP3, TUBG1, ABCG4, PITX1, SLC18A2, MIPEP, UBE2B, ITGB5, CDKN1B, CCR1, TCOF1, SH3PXD2B, PTN, TNNT3, RPS6KA4, STIM1, CD2AP, SMURF2, EPB41L5, COG5, SMARCD3, HCLS1, CECR2, PDGFC, CALM1, SLC39A13, IL2RG, KDELR2, RAB23, CD80, CRB1, CDK5RAP3, ATP6V1D, RPL11, ULK1, MFGE8, APLN, ATP2B4, RNF4, SOCS2, PTPRQ, ATF4, RGS4, CHMP2A, NUP62, MEFV, HTRA2, UBA52, HOXB2, ATP1B1, NDST1, APCS, RPS3, RPS25, PSMC1, SLC2A4, IQGAP1, IL4, TGIF1, SLC26A6, BIRC5, STXBP1, AVPR1A, ARID1A, COQ2, PSMB7, NPM1, ARHGAP4, WNT3, RNF31, IFNG, PPP1R16B, TGM3, GALK1, PMAIP1, HSD17B3, NCOA1, SERPINB9, DNMT3A, FGF17, RPS15, GHSR, TMEM106B, ARF1, ASAH1, HOXB5, MEGF10, GALT, CACYBP, GPHN, CASK, TICAM1, LRSAM1, BBS1, ITGAV, MPO, ITGB3, PLCG1, OR52I1, CCL25, KRT9, PLA2G4D, MOAP1, NPHP1, RERE, NMT1, WNK2, DCXR, IL18R1, CALCA, VANGL1, NCAPG2, STK4, ANAPC1, HLCS, DYNC2LI1, GSTP1, IL4R, NFIA, NHERF1, GDF15, YWHAE, SRA1, CTCF, RPL36A, HMGB3, PYCARD, WNT2, RAD51, MYCN, FOXP3, TYROBP, RAC2, CLASP1, LLGL1, SYP, KDR, FRZB, HERC1, PSMD8, LBR, GABRD, ATP1B2, PEX14, CD36, VPS4B, SAXO6, GLRX5, KIF4A, MGST2, ZCCHC17, RPN2, PDE7A, SHANK3, SLC25A42, IL12A, TOP3B, PRKAR1A, CPT2, PLA2G4A, LGALS9, PLAU, RPS14, VPS4A, RAB3A, BANF1, CORO2A, IGBP1, IL12RB1, RYR1, PDGFRA, VAMP3, STX8, POLE2, PLS1, FAIM, TK2, ATP2A1, MSH6, PPP1R3D, CRB3, TBCD, MAP2K1, SMG6, AP1S1, SHOC2, CALM3, PAXIP1, PEX10, MMD, ERCC6, VAMP4, RAC1, MYD88, KCMF1, SYK, CD1C, CXCL11, UBC, TAP2, ARF4, ARFIP2, TNFSF4, ACTN2, PHLDB2, TAF11, SLCO4A1, NOG, TRPS1, ASB3, MKS1, WDR26, RAB33B, IK, ZFX, LPIN1, TP53BP1, ST3GAL5, POLD1, WNK1, DCTN1, GDI1, HAP1, POLR3A, IKBKG, BBC3, WNT5B, AIRE, NDUFV2, PLA2G2A, SLC38A2, NR2F2, TNFRSF4, APC, ATP6V1B2, GLUL, VASP, ENPP3, PIGA, DCLRE1B, SRC, ZMYND8, NR1I2, HSP90AA1, GSK3B, S100A10, RNASEH1, SIPA1L1, ZWILCH, SFPQ, CDC26, CCL23, MMP14, HTR2C, PTPN22, ANAPC2, MAN2B1, WNT7A, SRR, BMP2, COX15, DTNBP1, GABRG2, GOSR2, CAV3, RPS6KB1, COL4A1, AP3B1, PDE4B, GOLPH3L, ARHGDIA, RAF1, NUDT13, IRF2, TWIST2, ELOVL4, SYNE1, PIGN, PSMD13, ISL1, RAB13, TMCO1, HIPK2, CEL, PSMC4, UCP2, LCOR, PSAP, PLA2G6, RAD21, TSLIG1, ST3GAL4, TMTC3, NIPBL, IL6, TARDBP, PLEK, TRPM4, SLC26A2, LYN, HSD17B4, SMARCB1, FANCA, PLOD1, RPS11, ACADSB, CD46, COL17A1, SNX3, PELO, SETD1A, ATP7A, EXOC6, PCF11, USP8, PSMD4, SQSTM1, ABCD2, MYO1C, DNAJB11, AMACR, DRG1, KIF23, WNT1, IFT20, TGDS, APOL3, MEF2C, NFKB2, POLR1C, SYNJ1, SPRED3, STAT4, PALLD, API5, SCN10A, IL27RA, ALOXE3, HPGD, CLIP1, PRMT2, SPTAN1, ABL1, LMO2, BRAF, SLC25A24, ATG12, CD44, SGCG, HS6ST1, A4GNT, GPC4, ACACA, STAT3, IDH3B, CAMP, TMEM70, ERCC1, OSGEP, TYRO3, NOX4, EXOSC2, RNF111, NUP214, CD40, GPR65, GLB1, GUSB, ZNF146, MAP4K2, INPP5D, SLCO4C1, HSF1, DCC, NECAP1, CSF1R, HECW2, POU4F1, SIPA1, TRPC1, SCARB2, KCNH2, S100A8, LEPR, CA2, BCOR, PIGO, SHH, IRS1, KREMEN1, BDNF, BIN1, KCNMA1, COL13A1, FBXO7, GABARAPL1, LRPPRC, INPP4A, HOXD13, TLE3, CTDP1, TAL1, FOXP1, TSPO, TRIP11, LMBRD1, CLIC4, PIK3R1, KCNN3, FBLN5, TRAF6, RPS24, BBS2, FARS2, SLC25A4, INTS6, POP1, F11R, PGAP1, PRKCA, CDC6, CCL8, PRSS33, CREB3L2, C5AR1, TPM3, TCP1, PQBP1, CD81, SLC4A1, BAD, CNKSR2, HSD17B8, RTTN, HLA-DPB1, GALNT11, TRPM2, RPL39, INSC, NDUFAF1, RIOK2, WDFY3, ESPNL, TRNT1, OAT, GCNT2, PPP1R10, GNA11, GGH, MST1, FASLG, WAS, TYMS, MDH2, DNM1L, HLA-DRB1, TSPAN7, IDE, ANK1, HRAS, OPA1, IFNGR1, PRNP, GAP43, POLR3B, GRIK5, FUT8, PRKAR1B, CFLAR, DPM1, FAM53C, IMPDH1, ERRFI1, APH1B, DOCK8, UBE3A, STAT2, RAB8A, CLN5, MID2, NDUFAB1, TNIK, EPS8L1, RPS27L, ZBTB38, ZDHHC2, LSM2, MMP9, PSMD7, ALG13, CXCL9, GTF2H5, CCL14, PJA2, EHMT1, NANOS2, ARSD, ERF, NONO, TREX1, TWIST1, KCNAB2, NR2E1, SOX18, INSR, CUL3, RAD9A, KLF11, KRT6A, NFKBIZ, FBXO4, PKN1, OR5AU1, TAF1, PEF1, CDC42BPA, BTK, CHN1, STAC3, SCN3A, TGFBR1, C1GALT1C1, ADNP, MIA3, RTEL1, RPS26, NDUFB11, PACSIN1, TNFRSF25, UNC119, GPI, PIGH, CAPN3, RORC, FBXL12, PTPN11, TEKT2, LSM14A, DERL1, ARL2, FAHD1, AKR1C3, LEMD3, PPIB, NTN1, TIMM13, STOX1, RGS3, TRIM62, TNFAIP3, GLI3, CTBP1, TERT, ACAD9, PLOD2, NOL3, PARVG, OFD1, ACTB, PRKCSH, INHBB, UBE2V2, NUS1, FOXH1, KCNJ2, TNFAIP1, CNTNAP1, TP53, PLAG1, SNX10, SLC25A45, CCL21, C9orf72, CCDC22, ATP6V0A2, GLRA1, MED12, PEX11B, NSUN5, FXR2, GATA3, MRPS22, PSME2, PAK1, PPP2R3C, TGFBI, DRC2, PRKACA, GHRL, TRAT1, SMAD7, FGFRL1, KRIT1, BIRC2, MOCS1, STX7, PSMA5, SND1, SERPINF1, GDF9, GJB3, HSPD1, ACP5, OR52E4, CUL7, TMSB4X, AURKB, COL11A2, RSRC1, CD207, RGS17, TRAF2, EXOC8, MRPL27, CLCN4, KLF15, COL6A2, KLK7, P4HB, C1QBP, SDHB, MID1, SLC30A10, ZC3H12A, DGCR8, UFM1, EEA1, HCCS, DRC4, FGF23, GAK, RPS10, GORASP1, PTRH2, PPM1H, ZFYVE1, PDGFRB, P2RX3, RHOA, FGF18, AIFM1, CBFB, NDP, OTX1, BNIP3L, SEMA3E, BAX, HSD17B13, PPM1D, CPNE6, PTEN, CACNA1D, SIRT1, SKAP1, SLC9A1, LAMA2, BCL2, APAF1, CD74, GAPDH, SDC2, SMPD1, CALM2, NOTCH2, RPS19, SLPI, NFE2L2, PLP1, B4GALT1, WDR19, PFKM, RPL23, ALG12, MME, JAK2, SCO2, PGM1, GREM1, SMPD2, RASSF2, C3AR1, LHX1, PSMA4, PIGV, LFNG, PLOD3, ALDH18A1, SMARCC2, APBA2, ENPP1, MOCS2, MBTPS1, PTPRS, F8, NSDHL, RBM15, BEX1, BAG5, OR52N5, COMT, CCL5, SPOP, CHST3, EEF1A2, ERAL1, PFKL, ALOX5AP, LZTR1, MDK, PKHD1, HSPG2, CPNE3, SPOCK2, BMPR1A, MRPS28, HS3ST3B1, ASCL2, MAPT, TAF6, SLC35D3, POLDIP2, NTRK3, YWHAG, B3GAT3, MX2, DHCR24, GRIN2A, EXOSC3, DMXL2, LAMB2, SLC39A14, PNPLA2, SPTBN5, ERCC2, PARN, SCRIB, CCND1, SLC12A4, PINK1, CYP17A1, AGTR2, SLC8A3, RFX3, LRP1, SERPINB2, LACRT, SERPINE2, SNAP25, MRPL21, VPREB1, GIMAP5, KIT, SYMPK, OTUD4, DKC1, PHACTR1, DONSON, C3, RAB6A, ZNF408, BMPR2, GALNT9, ATP6V1B1, NSD1, CRKL, PRPF18, HCRT, NXF3, SKI, SCN5A, IQCB1, RELA, LDB3, SDHC, KRAS, ATM, SLC24A3, PSMD1, RPL10, BRD7, DUSP22, PRKAG1, MAPKAPK2, SOX6, FOXC2, ARL13A, PSAT1, STEAP1, SELP, STUB1, FFAR2, TBX20, SPARC, TG, ANTXR1, RPA2, P2RY12, IFNA13, AP4B1, ATP6V1A, RPLP0, RBPJ, BRWD3, IL21, RAD52, FBP1, WIPF1, WARS2, SEMA5A, PES1, WFS1, RRAS, ANXA8, FH, IL6ST, ERCC3, TCTA, USH2A, PIK3C2A, TNFRSF1A, LTBP3, FYN, HYOU1, TIMM8A, MVP, CNOT1, SLC3A2, CCL2, NRL, VGF, PKP2, PDPK1, TOP1, SLC13A3, EXOC7, BCL11A, PPP2R5B, SCG5, GLUD1, ATF6, ABCC1, KCNN4, SPN, RMI1, ATP6V1H, BRPF1, SYCE1, SLC2A1, NDUFS8, KYNU, MAD2L2, MRPS14, BUB1, KCND3, KCNK18, PKD2, SLIT2, LAX1, PSMA6, ITGA2B, HYLS1, ARRB1, SERPINB10, GPKOW, KLRC4, APOA2, IL10, AGMAT, ABCB11, NDEL1, BRCA2, HK3, GBA1, REN, AQP9, PEX3, ALMS1, RPS12, PSRC1, SLC2A5, ITGB1BP1, AURKA, LEP, MAF, ITGA3, NF1, G6PC3, ATRX, HCRTR2, IL33, DYNC2H1, EVC2, KCNMB1, PAK2, OR4D10, CLPB, SEMA3A, CDC42, HDAC4, CEP192, BARD1, TBX15, KLF13, VAMP8, INPP5B, LIME1, SRF, BRCA1, GBF1, OR4C3, ANXA1, PTTG1IP, EDA, CAMLG, PPP2R1A, PIGY, UBE3B, DDX3X, MGST3, CSPP1, BACE1, RBM10, BCKDHA, HGS, DALRD3, PIK3CA, PRKAG2, DHX37, GJA5, GRM2, SIT1, CNOT2, LRP12, SRY, GNPTAB
